Paper: PMC3549874
Gene lists read by software from the paper's tables and supplementary files (Rummagene). Names were converted to human gene symbols, whatever the organism studied; row order is not kept.

Column: epi-8-113-s02.xls-S2-Supplementary_Table_2_Full_list_of_1_769_gene_and_33_miRNA_loci_with_at_least_one_promoter_proximal_DMC
Genes (1421): ABCC5 ABCD2 ABHD12B ABHD16B ACAN ACAP1 ACKR3 ACOT12 ACSL6 ACSS3 ACTB ACTN2 ADA ADAM11 ADAM30 ADAMTS15 ADAMTS18 ADAMTS19 ADAMTS20 ADAMTS5 ADCY1 ADCY2 ADCY4 ADCY8 ADCYAP1R1 ADGRB1 ADGRB3 ADGRE1 ADGRG1 ADI1 ADIRF ADM5 ADORA2A ADPRHL1 ADRA2C ADRB1 AGTR1 AHNAK AJM1 AKAP12 AKR1B1 ALDH1A2 ALDH1L1 ALK ALKAL1 ALOX15 ALOX15B ALX3 ALX4 AMDHD2 AMER3 AMH AMIGO3 AMT ANKRD13D ANKRD24 ANKRD30B ANKRD44 ANO5 ANOS1 ANPEP ANXA9 AOX1 APCDD1L APOBEC1 APOBR AQP5 ARC ARFIP2 ARFRP1 ARHGAP20 ARHGDIB ARHGEF17 ARHGEF26 ARL5C ARL9 ASPSCR1 ATCAY ATP10A ATP13A5 ATP1B2 ATP6V0D1 ATP6V1C2 ATP8A2 ATP8B2 B3GALT4 B3GAT1 B3GNT2 B3GNT8 BAALC BARHL1 BARX1 BCAS4 BCAT1 BCL6B BCL7A BEAN1 BEND4 BEND5 BHLHE23 BMP3 BMP6 BMP7 BMPER BMPR1B BNC1 BNIP1 BNIP3 BOC BOLL BRAT1 BRI3 BRSK1 BRSK2 BST1 BTLA BTN1A1 C10orf67 C11orf21 C11orf42 C11orf87 C15orf62 C17orf107 C17orf75 C1QL1 C1QL2 C1QTNF12 C2CD4A C2CD4C C3orf62 CABP2 CABP7 CACNA1B CACNA1G CACNA1H CACNA2D1 CACNG5 CALB1 CALCA CAMK2B CAMSAP1 CARTPT CAV2 CAVIN2 CBLN1 CCDC102A CCDC124 CCDC137 CCDC184 CCDC60 CCDC63 CCDC88A CCDC97 CCK CCKBR CCL23 CCNA1 CCNI2 CCNJL CCNP CCR6 CCRL2 CD1B CD248 CD300A CD300C CD33 CD34 CD37 CD40 CD79B CD93 CDAN1 CDC37 CDC42EP5 CDCA3 CDH22 CDK20 CDKL4 CDKN2A CDO1 CDX1 CDX2 CDX4 CEACAM16 CEBPA CEP128 CEP135 CEP41 CEP55 CFAP144 CFAP44 CFAP46 CFAP90 CFAP91 CGAS CH25H CHAT CHCT1 CHRM1 CHRM2 CHRM4 CHRNA3 CHRNA4 CHRNB4 CHST12 CIDEA CIDEB CIMAP1A CKM CLDN11 CLDN3 CLDN5 CLEC5A CNIH3 CNKSR2 CNMD CNNM1 CNPY1 CNR1 CNRIP1 COL12A1 COL14A1 COL1A2 COL24A1 COL27A1 COL2A1 COL4A1 COL4A2 COL7A1 COLEC12 COQ8B COX19 COX7A1 COXFA4L2 CPAMD8 CPLX2 CPM CPNE7 CPXM1 CRH CRHBP CRHR1 CRHR2 CRIP1 CRIP3 CRISPLD1 CRYAB CRYGD CSGALNACT1 CST11 CTDSP1 CTPS1 CTSF CUL1 CWH43 CXCL14 CXXC5 CYB561 CYB561D2 CYBC1 CYP1B1 CYP24A1 CYP26A1 CYP26B1 CYP2U1 CYP7B1 DAAM2 DAPK1 DAPK2 DBX1 DBX2 DCLK1 DCST1 DDIT3 DDIT4L DDX25 DDX4 DDX41 DEFA5 DEFB116 DEFB136 DENND1C DENND3 DENND5B DES DEUP1 DGKG DGKI DGKK DGKZ DHODH DHX58 DLEC1 DLX1 DLX2 DLX5 DMRT1 DMRT3 DMRTA1 DMTF1 DMWD DNAH9 DNALI1 DNASE1L2 DOK5 DPCD DPYS DRAXIN DRC4 DSC3 DSCAM DUOX1 DUOXA1 DUS1L DUSP26 DYNLRB2 DYRK3 DZIP1 EBF1 EBF3 ECEL1 EDARADD EDEM2 EDN3 EFCAB10 EFCAB13 EFCC1 EFEMP1 EFNA1 EGFR EHD3 EID3 EIF3K EIF4E1B EIF6 ELMOD1 EMB EMILIN2 EML2 EML6 EMP1 EMX2 EN2 ENKD1 ENO4 EPB41L3 EPHA2 EPHA3 EPHA6 EPHA7 EPHB1 EPHX3 EPO ERBIN ERC2 ERFE ERGIC3 ESPN ESR1 ESX1 ESYT3 ETNPPL EVL EVX1 EXOC3L2 EYA4 F2R FADS3 FADS6 FAF2 FAHD1 FAIM2 FAM124B FAM181B FAM20A FAM217B FAM43B FAM78A FAM78B FAM89A FANK1 FAT4 FAXDC2 FBLL1 FBN1 FBN2 FBN3 FBXL7 FBXL8 FBXO10 FERMT3 FES FEV FEZF1 FFAR2 FGF10 FGF11 FGF23 FGF3 FGF8 FGF9 FGL2 FIGNL2 FLII FLOT2 FLT1 FLT4 FMN2 FN1 FNBP1 FOXA2 FOXB1 FOXD3 FOXE1 FOXF1 FOXF2 FOXG1 FOXI1 FOXI2 FOXJ1 FOXL1 FOXL2 FOXL2NB FOXM1 FOXN1 FREM2 FRK FRY FRZB FSCN2 FTMT FUCA1 FUOM FZD1 FZD10 FZD2 FZD7 FZD8 FZD9 GAB4 GABBR2 GAD1 GAD2 GAL GAL3ST3 GAL3ST4 GALC GALNT13 GALNT16 GALNT17 GALNT9 GALNTL6 GALR2 GAREM2 GARIN3 GAS2 GAS2L2 GAS7 GATA2 GATA5 GATM GCGR GCKR GDAP1L1 GDF10 GDF6 GDF7 GFRA1 GHSR GIGYF1 GIMAP7 GJB2 GJB6 GJD3 GLCCI1 GLDC GLRA1 GLRB GMPPA GNA14 GNAO1 GNG4 GP5 GPC2 GPC5 GPC6 GPD1 GPR12 GPR146 GPR152 GPR158 GPR179 GPR183 GPR21 GPR26 GPR27 GPR39 GPR6 GPR83 GPRASP1 GPRC5B GPRC5C GRIA4 GRID1 GRIK1 GRIK3 GRIN2A GRIN2C GRM1 GSC GSC2 GSG1L GSPT2 GSTM3 GSTM4 GSX1 GUCY1A1 GUCY1B1 GUCY2D GYPC H2AJ H2BC11 H4C6 HACD4 HAND2 HAUS5 HBM HCN1 HCRTR2 HDGFL3 HECW1 HELT HES3 HHEX HIC1 HIF3A HIGD1A HILPDA HK3 HLA-F HLF HLTF HMGB4 HMX1 HMX2 HMX3 HNF1B HOPX HOXA2 HOXA6 HOXB1 HOXC10 HOXC13 HOXC4 HOXC5 HOXC9 HOXD10 HOXD11 HOXD12 HOXD13 HOXD3 HOXD8 HPN HS3ST2 HS3ST3B1 HS3ST4 HS3ST6 HSD17B14 HSD17B2 HSF5 HSPB2 HTR1A HTR1B HTR1D HTR1E HTR2C HTR6 HTRA1 HTRA4 HVCN1 ICAM1 ICAM3 IDH2 IFFO1 IGDCC3 IGF2BP1 IGFBP1 IGFBP7 IGFLR1 IGLON5 IKZF1 IL12RB2 IL22 INA INHA INSIG1 INSM2 INSYN2A IQCE IRF4 IRS1 IRX1 IRX2 IRX4 ITGA2B ITGA4 ITM2B JAML JMJD7-PLA2G4B JMJD8 JOSD2 JPH3 KCNA5 KCNAB1 KCNB2 KCNC1 KCND2 KCNE4 KCNF1 KCNG3 KCNH1 KCNH7 KCNJ10 KCNJ3 KCNK17 KCNK3 KCNK5 KCNK9 KCNMA1 KCNN2 KCNQ2 KCNQ3 KCNQ5 KCNS1 KCNT2 KCNV1 KCTD1 KCTD19 KCTD8 KDR KIAA1755 KIF12 KIF17 KIRREL3 KL KLHDC7B KLHL1 KLHL35 KLHL40 KLHL42 KLHL6 KPLCE KPNA7 KRABD3 KRT5 KRT72 KRTAP10-10 KRTAP10-2 KRTAP12-3 KRTAP15-1 KRTAP23-1 KRTAP5-10 L3MBTL3 LAG3 LAGE3 LAMA2 LAMC3 LANCL2 LCE1A LCMT1 LCN15 LDB1 LDLRAD4 LDOC1 LEFTY1 LEP LGI1 LHCGR LHFPL3 LHX2 LHX3 LHX5 LHX8 LILRB5 LIMA1 LIMD2 LIMS2 LIN28A LMO1 LMTK3 LMX1B LOX LRAT LRRC17 LRRC24 LRRC36 LRRC4 LRRC4C LRRC63 LRRTM1 LTB4R2 LTBP2 LTC4S LUZP2 LVRN LY75 LY96 M1AP MAB21L1 MACROH2A1 MAD2L2 MAFA MAFB MAFG MAGI2 MAP3K7CL MAP4K1 MAP6 MARK1 MATCAP1 MATK MATN3 MBD6 MBNL1 MCTS1 MED12L MEDAG MEFV MEGF10 MEGF11 MEGF8 MEIS3 MEOX1 MESP2 MEST METTL24 MFNG MFRP MGA MGARP MGAT5B MGMT MICU3 MIEF2 MIXL1 MKX MLN MLNR MMD2 MME MMP2 MMP28 MNT MOS MOXD1 MPDU1 MPP3 MRPL16 MRPS24 MT1G MT1H MTA2 MTCL3 MTMR7 MTNR1B MYBPC3 MYC MYCBPAP MYF5 MYF6 MYO3A MYT1 NAALAD2 NACAD NALCN NAP1L2 NAT16 NAV2 NBL1 NCAM2 NCAPG2 NCK1 NDRG4 NECAB1 NECAB2 NEFH NEFL NEFM NETO1 NEURL1 NEUROD1 NEUROD2 NEUROD4 NEUROD6 NEUROG1 NEUROG3 NFAM1 NFE2L1 NGB NGF NHSL2 NID1 NINL NIPAL4 NKG7 NKX2-2 NKX2-3 NKX2-4 NKX2-5 NKX2-6 NKX3-1 NKX3-2 NKX6-1 NKX6-2 NLRC3 NLRP1 NME5 NME6 NMNAT2 NMS NMU NNAT NODAL NOL4 NOS1 NOTO NOXO1 NPAS4 NPBWR1 NPHS1 NPM2 NPR1 NPR3 NPRL2 NPTX1 NPTX2 NPY NPY1R NR0B1 NR2E1 NR4A3 NRG2 NRG3 NRIP3 NRROS NT5C1A NTM NTRK2 NUCB1 NUDT4 NWD2 NXPH2 OBSL1 OGDH OGDHL OLIG3 OMP ONECUT1 OPCML OPRL1 OR10A7 OR10P1 OR10W1 OR1L8 OR2G3 OR2T10 OR4D1 OR6K6 OR6N2 OR6P1 OS9 OSBPL3 OSM OSMR OSR2 OTOP1 OTOP2 OTOP3 OTX2 OVOL1 P2RX2 PABPC5 PACS1 PACS2 PACSIN3 PADI2 PAK5 PAMR1 PAPOLB PAQR9 PARD6B PAX2 PAX6 PAX7 PCDH19 PCDH9 PCDHAC2 PCDHB16 PCP4L1 PCSK2 PCSK4 PCYT2 PDE1B PDE2A PDE4B PDE4D PDGFD PEG10 PEG3 PEPD PEX5L PFN3 PGR PHF14 PHOX2A PHOX2B PHYHIPL PIGZ PIK3CD PILRB PKD2L1 PKP1 PLA2G2F PLAA PLAAT4 PLAC8 PLAU PLCB4 PLD5 PLEC PLEKHA2 PLEKHG4B PLLP PLPP6 PLPPR5 PLXNC1 PODN PODXL PODXL2 POLL POM121L2 POU2AF3 POU3F4 POU4F1 POU4F2 POU4F3 PPARGC1B PPDPF PPDPFL PPP1R14A PPP1R16B PPP1R36 PPP1R37 PPP1R3C PPP1R3D PRAC1 PRAC2 PRDM12 PRDM13 PRDM14 PRDM16 PRIMA1 PRKAR1B PRLH PROK2 PROKR2 PRPF6 PRPH PRR19 PRR29 PRR7 PRRC2B PRTG PRTN3 PRX PSD2 PSD4 PSMB8 PSMC5 PTF1A PTGER2 PTGER3 PTGFR PTH2 PTH2R PTK2B PTPN3 PTPRCAP PTPRD PTPRH PTPRM PTPRT PTX3 PURB PUS3 PYCARD PYDC1 PYGO1 QRFPR QTGAL R3HDML RAB11FIP2 RAB11FIP4 RAB31 RAB34 RAB38 RAB3IL1 RAB6B RADIL RALYL RANBP10 RANGRF RAP1GAP RAP1GAP2 RASAL3 RASGRF1 RASGRP2 RASGRP4 RASSF2 RAX RBBP8NL RBFA RBM20 RBP4 RBPMS REC8 RECQL5 REEP6 REM1 RESP18 RFPL2 RFX4 RGMA RGS19 RHOB RIC3 RIMKLB RIMS2 RIN3 RIOX1 RIPK3 RIPOR2 RND2 RNF150 RNF180 RNF26 RNF39 RPL23A RPL39L RPP25 RPRML RPS6KA4 RSAD1 RSPO2 RSPO3 RSPO4 RTL1 RTN2 RTN4RL2 RUSC2 RYR1 RYR3 S100A2 S100B S1PR1 S1PR3 SACS SALL1 SAMD10 SAMTOR SAP30BP SBK2 SBSN SCARF1 SCG5 SCGB1D2 SCLT1 SCTR SDC2 SDF2 SDK2 SEC16B SELENOV SEMA6C SEPTIN1 SEPTIN6 SERF2 SERPINB5 SERPINE2 SET SFN SFRP2 SFRP4 SFRP5 SGCE SH2D3C SH3GL3 SH3TC2 SHC4 SHFL SHISA2 SHISA3 SHISA4 SHISAL2A SHROOM1 SIRT6 SIX1 SIX2 SIX3 SIX6 SKOR1 SLC10A4 SLC12A4 SLC13A3 SLC15A3 SLC16A11 SLC16A12 SLC18A2 SLC22A16 SLC22A23 SLC24A4 SLC25A10 SLC26A8 SLC27A2 SLC30A10 SLC32A1 SLC34A2 SLC35D3 SLC35F3 SLC37A2 SLC38A3 SLC38A8 SLC44A1 SLC44A2 SLC46A2 SLC47A1 SLC4A10 SLC4A11 SLC5A5 SLC6A15 SLC6A17 SLC6A19 SLC6A3 SLC6A5 SLC7A9 SLC9A3 SLCO2A1 SLFN12 SLFN12L SLFN13 SLIT2 SLIT3 SLITRK1 SLITRK5 SNAI1 SNAP25 SNCA SNCB SNRPN SNX2 SNX22 SNX32 SOAT2 SORCS3 SOX1 SOX15 SOX17 SOX21 SOX3 SP5 SP9 SPAG17 SPART SPATA19 SPATS1 SPDYA SPEG SPHKAP SPMAP1 SPN SPNS3 SPO11 SPOCK1 SPOCK2 SPOCK3 SPON2 SPTBN2 SRMS SRRM4 SST SSTR2 ST6GAL2 ST6GALNAC5 ST8SIA1 ST8SIA2 ST8SIA3 ST8SIA4 STAG3 STK32B STK33 STOM STXBP6 SULF1 SUSD5 SYNJ2 SYNM SYT10 SYT14 SYT15 SYT3 SYT6 SYT7 SYT8 TAC1 TAFA2 TAFA4 TAFA5 TAL1 TAMALIN TAP2 TBATA TBC1D10C TBC1D15 TBC1D20 TBL3 TBR1 TBX2 TCAP TCF15 TCF21 TCF7L1 TDRD5 TDRP TEAD3 TEKT1 TEKTL1 TESMIN TEX30 TFAP2B TFAP2C TFPI2 TGFA THBS2 THBS4 TIMM10B TINAGL1 TMC6 TMC8 TMEM121B TMEM132D TMEM132E TMEM140 TMEM171 TMEM177 TMEM178A TMEM179 TMEM196 TMEM204 TMEM215 TMEM229B TMEM243 TMEM25 TMEM37 TMEM59L TMEM74 TMEM74B TMEM89 TMOD3 TNFSF11 TNFSF14 TNNC2 TNNI3 TNP2 TNS3 TP73 TPK1 TPST1 TRA TRIL TRIM13 TRIM15 TRIM2 TRIM45 TRIM67 TRIM7 TRIM71 TROAP TRPA1 TRPC6 TRPM2 TSC22D3 TSNAXIP1 TSPAN10 TSPAN32 TSPOAP1 TSPYL5 TSSK6 TTC22 TTC33 TTC9B TTLL10 TTYH1 TUBA4B TUBB2B TUBGCP3 TWIST1 TWIST2 TYROBP TYW2 U2AF2 UBAC1 UBALD2 UBE2E2 UBXN2A UCHL1 UCN UCP1 UFSP1 UNC5A UNC5C UNC5D UNC80 UNCX UPK1A USH1G USP5 UTS2R VAMP1 VAX1 VCAN VEGFC VGF VGLL2 VILL VIPR1 VIPR2 VPREB3 VSTM2B VSTM2L VSTM4 VSX1 VSX2 VWA5B2 WDR38 WDR81 WDR86 WDR97 WFIKKN2 WHR1 WNK3 WNT1 WNT2B WNT3 WRAP73 WRNIP1 YPEL1 ZAR1 ZBED2 ZBP1 ZBTB12 ZBTB16 ZC3H3 ZC3HAV1 ZCCHC12 ZDHHC11 ZFP30 ZFP41 ZIC3 ZIK1 ZKSCAN7 ZNF101 ZNF114 ZNF135 ZNF154 ZNF205 ZNF207 ZNF229 ZNF256 ZNF300 ZNF304 ZNF311 ZNF331 ZNF345 ZNF347 ZNF354C ZNF365 ZNF382 ZNF385D ZNF418 ZNF444 ZNF471 ZNF510 ZNF518B ZNF529 ZNF549 ZNF566 ZNF570 ZNF578 ZNF582 ZNF606 ZNF628 ZNF662 ZNF665 ZNF667 ZNF677 ZNF701 ZNF71 ZNF713 ZNF747 ZNF75A ZNF790 ZNF793 ZNF804B ZNF853 ZNHIT1 ZNRF4 ZSCAN1 ZSCAN18 ZYG11A ZYX

Column: epi-8-113-s02.xls-S6-Supplementary_Table_6_Ingenuity_Pathway_Analysis_-_Genes_the_in_the_top_4_networks_Highlighted_genes_have_weighted_significance_ratio_2_for_differential_methylation
Genes (22): BMP6 BMP7 CALB1 CDH22 CHAT CHRM2 CIDEA CIDEB CRH EDARADD FOXF1 GCGR HTR1A NPY1R PCSK2 PRDM16 SET SLC18A2 SLC32A1 SLC6A3 UCN ZBP1

Column: epi-8-113-s02.xls-S6-Unnamed_2
Genes (23): ABCC5 ADRB1 CCDC88A CHRNA3 CNKSR2 EPHB1 F2R FEZF1 FGF9 HHEX KL LDB1 LMO1 LOX MAGI2 MAP4K1 MOS NKX3-1 NRG2 NRG3 OSM S1PR1 WNT3

Column: epi-8-113.nxml--Gene_symbol
Caption: no observed methylation in leukocytes and at least four Csp6I fragments are listed on **Table 4**  Table 4. The 24 genes with promoter-proximal DMC, no observed methylation in blood and cut in at least 4 discrete places in the promoter-proximal region by Csp6I(HGNC /miRBase)IKZF1KCNK9AK055459SOX21ST8SIA1KRBA1FAM20ATWIST2BV6S4-BJ2S2DQ372722TCRBC2FOXB1NPYONECUT1TRIM67CNKSR2EHD3ST8SIA2CHRNA3BX161496INABC040734RIC3FEV
Genes (18): CHRNA3 CNKSR2 EHD3 FAM20A FEV FOXB1 IKZF1 INA KCNK9 KRABD3 NPY ONECUT1 RIC3 SOX21 ST8SIA1 ST8SIA2 TRIM67 TWIST2
